Paper: PMC3688789
Source: Rummagene, which extracts columns of genes from supplementary tables. Genes are given as human symbols even where the study used another organism, and not in the table's order.

Column: pone.0066361.s010.xls-Table_S4-Unnamed_2
Caption: Carter et al. (CIN70) [30] and CIN index from sarcoma study (CINSARC) [31]. (See **Table S4**)  List of probesets for MM prognostic signatures considered in this study.(XLS)  Click here for additional data file
Genes (338): ACIN1, ACTL6A, ACVR2A, AFG3L2, AGO2, AHCYL1, AIM2, AIMP1, AK2, ALDH2, ALDOA, ANAPC7, ANGEL2, ANLN, ANXA5, API5, ARF6, ARHGAP29, ARHGEF6, ARL8B, ARPC5, ASF1B, ASPM, ATAD2, ATF4, ATP6V0E1, AURKA, AURKB, B3GNT4, BAD, BAG4, BARD1, BCL6, BCS1L, BID, BIK, BIRC3, BIRC5, BORA, BUB1, BUB1B, C1S, CASP2, CASP8, CBX3, CCDC34, CCNA2, CCNB1, CCNB2, CCT2, CCT5, CD40, CDC20, CDC45, CDC6, CDC7, CDCA2, CDCA3, CDCA8, CDH22, CDK1, CENPA, CENPE, CENPL, CENPW, CEP55, CETN2, CHEK1, CKAP5, CKS1B, CKS2, CLCC1, CLEC11A, CLN3, CMAS, CNDP2, CPSF3, CPSF6, CSE1L, CSRNP1, CTBS, CTPS1, CTSF, CUL1, CUL3, CXCR2, CYCS, CYFIP2, CYRIA, DARS2, DEDD, DEDD2, DGCR6, DGCR6L, DHCR7, DHFR, DHRS9, DIABLO, DKC1, DLGAP5, DNAJA3, DNAJB6, DNAJB9, DNM1L, DONSON, DPH6, DSG2, DTL, DUX4, DYNLRB2, E2F8, ECT2, EHBP1L1, EIF2AK2, ELAVL1, ENO1, ESPL1, EVI5, EXOSC4, EZH2, FABP5, FAF1, FANCF, FANCI, FASTKD2, FASTKD3, FASTKD4, FBXO11, FBXO5, FEN1, FGFR3, FIS1, FLACC1, FOXM1, FOXO3, FRY, FTL, FUCA1, GABRA4, GGPS1, GNG10, GPR65, GPX1, GRB14, H2AX, H2AZ1, HDAC1, HDAC3, HDGF, HMGB3, HMGN5, HNRNPK, HP1BP3, HSPE1, HTATIP2, IFI16, IL7R, ILF3, ITGA6, ITM2B, ITPRIP, KIAA1671, KIF11, KIF14, KIF15, KIF18A, KIF20A, KIF20B, KIF23, KIF2C, KIF4A, LARS2, LAS1L, LBR, LGALS1, LRP12, LSM4, LTBP1, MAD2L1, MAGEA6, MAJIN, MARCKS, MARCKSL1, MCM10, MCM2, MCM3, MCM6, MCM7, MELK, MGST1, MRPL41, MSH6, MTCH2, MTPAP, NAE1, NCAPD2, NCAPG, NCAPG2, NCAPH, NDE1, NDUFAB1, NDUFS1, NEK2, NEMP1, NIT1, NOP56, NPC2, NSD2, NUDT11, NUF2, NUP205, NUP62, NUP85, NUSAP1, NXT1, OIP5, OPN3, P2RX1, PARP1, PBK, PCDHB7, PCNA, PCNT, PDCD10, PDHA1, PFKL, PFN1, PGM2, PIK3R2, PLEKHF1, PLK4, PNPLA4, POLQ, PPP2R1B, PRC1, PRKAA1, PRODH, PSMC5, PSMD4, PTEN, PTTG1, RAB2A, RAD18, RAD21, RAD51AP1, RAN, RASA1, RFC4, RHOA, RNASEH2A, RNF130, RNF34, RNF7, ROBO1, ROBO3, RPS11, RPS28, RPS4X, RRAGC, RRM1, RRM2, RTN4, RUVBL1, RYBP, S100A6, SAR1B, SEC62, SELENOI, SERINC3, SETX, SFMBT1, SGO2, SLAMF7, SLC17A5, SLC30A7, SMARCD2, SMC2, SNX5, SOCS3, SON, SPAG5, SPATS2L, SPC25, SRSF2, ST13, STAMBP, STAT1, STK3, STK38, STMN1, SYF2, TAGLN2, TARBP1, TBCB, TCOF1, TCTN3, TEAD1, TGIF2, TIA1, TMEM167B, TMEM97, TMPO, TNFRSF14, TNFRSF21, TNFSF12, TNFSF13, TOP2A, TOX2, TP53, TPD52L1, TPGS2, TPT1, TPX2, TRAM1, TRIM13, TRIM33, TRIP13, TSC22D3, TSPAN16, TTK, TUBB, TUBG1, TYMS, UBE2C, UBE2I, UBE2J1, UBE2R2, UBE2T, UBE4B, UNG, UTP11, WEE1, XRCC4, YWHAZ, ZBTB25, ZC3HC1, ZWILCH, ZWINT

Column: pone.0066361.s007.xls-Table_S1-Unnamed_2
Caption: 246 samples where both aCGH and GEP data were available. 214 probesets (160 genes; **Table S1**)  CINGECS probeset list.(XLS)  Click here for additional data file
Genes (150): ADAM28, AIF1, ANLN, ANP32E, ASPM, ATAD2, AURKA, BCAR3, BIRC5, BRCA1, BRCC3, BRIP1, BUB1, BUB1B, CCDC34, CCNA2, CCNB1, CCNB2, CDC7, CDCA5, CDKN3, CENPA, CENPF, CENPH, CENPK, CENPN, CENPU, CENPW, CEP41, CEP55, CEP76, CHEK1, CHRM3, CKAP2, CKS1B, CKS2, CTPS1, DEPDC1, DEPDC1B, DONSON, DPY19L2, DTL, E2F2, E2F8, ECT2, EXO1, EZH2, F13A1, FAM107B, FAM133A, FANCI, FIRRM, GINS1, GMNN, H2AC11, H4C2, HAUS6, HBA2, HBB, HELLS, HMGB3, HMMR, KIF11, KIF14, KIF15, KIF18A, KIF18B, KIF23, KIF4A, KNL1, LACTB2, LRR1, MAD2L1, MAGEA1, MAGEA12, MAGEA3, MAGEA6, MAGEC1, MARCKS, MCM10, MCM2, MCM4, MCM5, MCM6, MELK, MIS18A, MKI67, MND1, MS4A7, MSH2, MTFR2, NCAPG, NCAPG2, NDC80, NEK2, NUF2, NUSAP1, OIP5, PABIR2, PARPBP, PBK, PCLAF, PCNA, PF4, PHF19, POLE2, PPBP, PRC1, PTTG1, QKI, RACGAP1, RAD51AP1, RFC3, RFC4, RFC5, RMI1, RNASEH2A, RPL39L, RRM2, S100A8, SGO2, SKA1, SLC40A1, SMC2, SPAG5, SPC25, STMN1, SUV39H2, TBC1D31, TIPIN, TK1, TMEM97, TMPO, TOP2A, TPX2, TRIP13, TTK, TUBB1, TYMS, UBE2C, UBE2S, UBE2T, UHRF1, UTP14A, UTP25, VAMP7, ZNF300, ZNF367, ZWILCH, ZWINT
